Paper: PMC8393454 (part 1 of 3)
Gene lists read by software from the paper's tables and supplementary files (Rummagene). Names were converted to human gene symbols, whatever the organism studied; row order is not kept.

Column: 12985_2021_1643_MOESM1_ESM.xlsx-ACs-Unnamed_0
Caption: The list of the identified genes in each module is mentioned in Additional file **1**  Additional file 1. List of the identified differential co-expressed modules in ACs, ATLL, and HAM/TSP
Genes (232): ACO1, ACTG1, ACTR5, ACVR1, ADAP1, ADIPOR2, ADRB2, ADRM1, AMPD3, ANK3, ANKRD46, ANKRD55, ANTKMT, ANXA1, AP1M1, AP3M2, APH1B, APP, AREG, ARHGAP28, ARHGEF11, ARID5B, ATP5MJ, BARD1, BCAS1, BCAS4, BCL2L2, BCL9, BEX2, BEX4, BHMT, C12orf76, C1orf162, CACNA2D4, CALHM6, CAMK2N1, CAPN5, CATSPERT, CBLB, CCDC112, CCL5, CCR2, CD200R1, CD226, CD40LG, CD6, CD8B, CDKN1B, CDKN2C, CEBPE, CFP, CHD7, CKAP4, CLEC2B, CLOCK, CMTM8, CNTLN, COPA, COPS5, COX10, COX7A2, CRBN, CTLA4, CXCR3, CYP2U1, CYSLTR1, DENND5A, DOK5, DOP1B, DPEP2, DPP9, EGR1, ENPP4, ENTPD1, EPHA1, EPHB6, ETFRF1, FABP12, FAM117B, FAM124B, FAM184A, FAM89A, FBXO34, FCGRT, FCRL3, FGGY, FHL3, FKBP5, FNIP2, FSCN1, FXR2, GAB3, GADD45G, GBP2, GLTP, GMDS, GRAMD4, GRAP2, GSTP1, GZMA, H4C13, HBB, HES7, HKDC1, HPSE, HSD17B4, IFI44, IL4R, ING2, INPP5F, KANK1, KCNQ1, KDM1A, KDM5B, KLRB1, KRT28, LAIR1, LIMS2, LPAR6, LPIN2, MARCKSL1, MCOLN2, MDFIC, MGAM, MGAT4A, MID2, MRPL35, MS4A1, MTMR14, MYL12B, NAALADL1, NACC2, NCALD, NCEH1, NELL2, NIN, NME4, NPC1, NR3C2, NRIP1, NT5E, NUAK2, NUCB2, OMP, OOEP, OXR1, PARM1, PCSK7, PHGDH, PLAG1, PLCL1, PLD6, PLEKHO1, PLXNC1, PMAIP1, PMCH, PPP2R2B, PRDX3, PSEN2, PTGER4, PUM1, RAB34, RADX, RBMS1, RCBTB2, RETREG1, RGS18, RHBDD2, RIPOR1, RNF144A, RNF144B, RORC, RRAS2, RRBP1, S100Z, SCN2A, SESTD1, SHMT2, SLAIN1, SLC10A1, SLC16A5, SLC16A6, SLC22A23, SLC30A4, SLC31A2, SLC35A1, SLC40A1, SLC7A6, SLC9A7, SMARCC1, SNN, SNTB1, SORCS3, SPART, SPINT2, SPRY1, SRRT, SSBP2, ST7, STAM, STAT4, SYNM, TBC1D4, TBC1D9, TC2N, TCEA3, TCERG1L, TENT5A, TGFBR2, TGIF1, TIPE2, TLL1, TM4SF5, TMBIM6, TMEM62, TMEM71, TMEM9, TPD52, TRAK1, TTC39C, TWIST1, TWSG1, UBASH3B, UBE2E3, UTRN, VIPR1, VTN, ZDHHC2, ZMIZ2, ZNF419, ZNF585A, ZRANB2

Column: 12985_2021_1643_MOESM1_ESM.xlsx-ACs-Unnamed_1
Caption: The list of the identified genes in each module is mentioned in Additional file **1**  Additional file 1. List of the identified differential co-expressed modules in ACs, ATLL, and HAM/TSP
Genes (55): ACO1, ACTG1, ACTR5, ADRM1, AMPD3, ANXA1, AP1M1, APH1B, APP, CBLB, CCL5, CCR2, CD40LG, CD8B, CDKN1B, CDKN2C, CKAP4, CLOCK, COPS5, CRBN, CTLA4, CXCR3, CYSLTR1, EGR1, ENTPD1, EPHA1, EPHB6, FKBP5, GBP2, GRAP2, GZMA, H4C13, HSD17B4, KDM1A, KDM5B, KLRB1, LAIR1, LPAR6, MGAM, MGAT4A, MYL12B, NR3C2, NRIP1, NT5E, PMCH, PSEN2, PUM1, RNF144B, RORC, SLC40A1, SMARCC1, TPD52, UBE2E3, VTN, ZDHHC2

Column: 12985_2021_1643_MOESM1_ESM.xlsx-ACs-Unnamed_2
Caption: The list of the identified genes in each module is mentioned in Additional file **1**  Additional file 1. List of the identified differential co-expressed modules in ACs, ATLL, and HAM/TSP
Genes (206): ABHD14B, ACBD6, ANKRD13A, ANKS1A, APBB1IP, ARG1, ARHGAP9, ARHGDIB, ASAP1, ATP6V0E2, ATP6V1A, ATP6V1B2, BANP, BASP1, BAZ1A, BAZ2B, BCKDK, BEND2, BEST1, C3orf38, C3orf62, CBL, CCPG1, CD79B, CDA, CDK2, CEACAM3, CHIC2, CHUK, CMTM2, CMTM6, CPD, CRISPLD2, CRK, CSE1L, CSNK2A2, DENND3, DHTKD1, DNTTIP1, DPP7, DYSF, EBPL, ECE1, EIF3H, ELOVL5, FAM53C, FAR2, FARS2, FFAR2, FKBP11, FRAT1, FRAT2, FUNDC1, GK, H1-10, H3-3A, HAL, HDDC3, HECW2, HSDL2, HSPBAP1, IGF2R, IKBIP, IL10RB, IL6R, INTS12, IRS2, ITM2A, KCTD20, KIAA0232, KIAA0319L, KLRG1, LCK, LCP1, LETMD1, LMOD3, LONRF1, LSM2, LTV1, MAP2K4, MAPK1, MBOAT7, MED10, MEGF9, METTL5, MORC2, MRPL14, MRPL18, MRPL34, MRPL36, MRPL55, MRPS18B, MRPS24, MTUS1, MXD1, MYC, NADK, NBEAL2, NDEL1, NDUFA10, NDUFA12, NOTCH1, NT5C2, NUDCD2, NUP214, NXF1, NXT1, OBI1, OSBPL11, OSGEPL1, P2RY13, PAFAH2, PAK2, PANX2, PDCD5, PEBP1, PGLYRP1, PGM2, PHB2, PHF10, PISD, PLAGL1, PLAUR, POLE4, POLR3GL, POU2AF1, PPP1R3D, PRRG4, PXN, PYGL, RAB24, RAB31, RAB33A, RAB5IF, RAD51C, RAF1, RALB, REPS2, RFC4, RNF113A, RNF149, RNF24, RNFT2, RNGTT, RNMT, ROPN1L, RP9, RPL37A, RPS17, RPS9, RRP12, RTN3, RWDD2A, RXRA, RXYLT1, S100A11, SELENOW, SHISAL2A, SLA, SLC25A23, SLC25A44, SLC35E1, SLC45A4, SLC9D1, SMYD3, SNRPA1, SNUPN, SNX27, SPAG7, SPPL2A, SQLE, SRGN, SSH2, ST8SIA4, STAT3, STK3, STX8, SYK, TAGLN2, TALDO1, TGFA, THOC5, TIMCC, TM6SF1, TMEM121B, TMEM147, TPM4, TRAF3IP3, TRIAP1, TRIM25, TRIM47, TRIP12, UQCRQ, USP15, USP32, VAMP2, VIRMA, WBP1, XPO6, YEATS4, ZDHHC18, ZNF428, ZNF581, ZNF786, ZNFX1, ZSWIM6

Column: 12985_2021_1643_MOESM1_ESM.xlsx-ACs-Unnamed_3
Caption: The list of the identified genes in each module is mentioned in Additional file **1**  Additional file 1. List of the identified differential co-expressed modules in ACs, ATLL, and HAM/TSP
Genes (67): APBB1IP, ARG1, ATP6V0E2, ATP6V1A, ATP6V1B2, CBL, CD79B, CDA, CDK2, CEACAM3, CHUK, CMTM2, CMTM6, CPD, CRK, CSE1L, DPP7, EIF3H, H1-10, HDDC3, IGF2R, IL10RB, IL6R, IRS2, KIAA0319L, KLRG1, LCK, LSM2, LTV1, MAP2K4, MAPK1, MED10, MRPL14, MRPL18, MRPL34, MRPL36, MRPL55, MRPS18B, MRPS24, MYC, NOTCH1, NT5C2, NUDCD2, NUP214, NXF1, NXT1, PAK2, PEBP1, PGLYRP1, PLAUR, POLE4, POU2AF1, PXN, RAD51C, RAF1, REPS2, RFC4, RPL37A, RPS17, RPS9, RRP12, RXRA, SLA, SNRPA1, SNUPN, STAT3, SYK

Column: 12985_2021_1643_MOESM1_ESM.xlsx-ACs-Unnamed_4
Caption: The list of the identified genes in each module is mentioned in Additional file **1**  Additional file 1. List of the identified differential co-expressed modules in ACs, ATLL, and HAM/TSP
Genes (790): AACS, AARS1, ABCB1, ABCF1, ABHD14A, ABHD5, ABTB1, ACTL6A, ADAM8, ADCK2, ADCY4, ADORA2A, AHSA1, AIP, AIRIM, AK5, AKIRIN2, AKR1B1, AKR7A2, ALCAM, ALDH18A1, ALG9, ALKBH2, ALKBH3, ALKBH7, ANAPC10, ANAPC5, ANGEL1, ANTXR2, ANXA6, APBA2, APEX1, APOBEC3F, APRT, ARAP3, ARHGAP19, ARHGAP21, ARID3A, ARIH1, ARL1, ARL2, ARL2BP, ARPC5L, ARSA, ARSG, ARV1, ATAD1, ATG16L2, ATG2A, ATP1A1, ATP5F1C, ATP5MG, ATP5PB, ATP5PD, ATP5PO, AURKB, AXIN2, B2M, B4GALT4, B4GALT5, B4GALT7, BAG3, BBS2, BCAT2, BCDIN3D, BCKDHA, BCL3, BCL9L, BEND5, BET1, BLZF1, BNIP3, BOD1, BRIX1, BTLA, BTNL8, BZW2, C12orf57, C1QBP, C1RL, C8orf33, CANT1, CAPZA2, CASC3, CCDC106, CCDC12, CCDC25, CCDC28B, CCDC59, CCDC86, CCHCR1, CCNC, CCND2, CCNH, CCNI, CCR7, CCT2, CCT3, CCT7, CCT8, CD22, CD24, CD244, CD247, CD248, CD27, CD3D, CD3E, CD40, CD48, CD69, CD79A, CD93, CD96, CDC23, CDK4, CDK6, CDK9, CDKN2AIP, CDR2, CELA1, CENPB, CHCHD4, CHFR, CHMP1A, CHMP1B, CHMP4A, CHMP7, CHSY1, CKLF, CKS1B, CLNS1A, CLPP, CNPY2, COG2, COIL, COMMD7, COPS4, COPZ1, COQ10A, COQ10B, COQ3, COQ5, CORO1C, COX16, COX4I1, COX6C, COX7C, CPPED1, CR2, CREB1, CSAD, CSNK1D, CTBP1, CTNNA1, CTNNBL1, CTSA, CTSZ, CUEDC2, CUL4A, CWF19L2, CXCR5, CYB5D1, CYB5R4, CYP26A1, CYRIB, CZIB, DACT1, DAPP1, DARS1, DCTD, DDX1, DDX18, DDX47, DENND10, DENND1A, DENND2D, DET1, DGLUCY, DGUOK, DIABLO, DKC1, DLL1, DMAP1, DNAJA3, DNAJB6, DNAJB9, DNAJC17, DNAJC8, DNAJC9, DOCK10, DOLPP1, DPH5, DPP4, DRAM2, DRG1, DUSP1, DUSP12, DYNC1I2, DYRK4, E2F5, EAF2, EBNA1BP2, ECHS1, EDF1, EEF1B2, EEIG1, EFHD2, EI24, EIF1, EIF2AK4, EIF3D, EIF3E, EIF3G, EIF3K, EIF3L, EIF3M, EIF4A2, EIF4B, EIF4EBP2, EIPR1, ELL, ELL2, ELL3, EMG1, ENOPH1, EPRS1, ESD, ETS2, ETV6, EVI5L, EXOSC2, EXOSC3, EXOSC5, FAM171A1, FAM3C, FASN, FBL, FBXL20, FBXO31, FBXO38, FCHO2, FERMT3, FH, FHIP2A, FHIT, FLII, FLT3LG, FMNL1, FN3KRP, FNTA, FUBP3, FURIN, G3BP1, GALNT3, GCA, GCDH, GDE1, GEMIN4, GEMIN6, GIMAP2, GIMAP5, GIMAP7, GLIPR2, GLO1, GLRX2, GNG7, GNPDA1, GORASP2, GOT1, GPA33, GPHRB, GPN1, GPR18, GPS1, GPX7, GRAMD1C, GRPEL1, GRPEL2, GSK3B, GTPBP6, GZMK, GZMM, HACL1, HACL2, HADH, HAUS2, HAX1, HCST, HDAC1, HDHD5, HEATR1, HGS, HIBADH, HIC2, HINT1, HK3, HLA-DOA, HLX, HMGN1, HNRNPA0, HSD17B10, HSD17B7, HSD17B8, HSH2D, HSP90AB1, HSP90B1, HSPA8, HSPE1, HSPH1, HYLS1, IARS2, ICAM3, ICOS, IDH3B, IDS, IFFO1, IFITM2, IFT38, IGBP1, IGSF6, IK, IKBKG, IL23A, ILF2, IMP3, IMPDH2, INPP4B, INTS10, IQGAP1, IRAK3, ITGAM, ITGB2, ITGB7, ITK, ITPK1, ITPR1, IVNS1ABP, KARS1, KATNIP, KIF1B, KIF20B, KLF6, KLF9, KLHL20, KLHL3, KLRC1, KRT10, KRTCAP2, LAGE3, LAMP2, LANCL1, LARS1, LAS1L, LAT2, LCMT1, LDHB, LEF1, LEPROTL1, LILRB1, LILRB3, LIMA1, LIME1, LIMK2, LIPT1, LPP, LRG1, LRP10, LRRFIP1, LRRN3, LSM4, LSM5, LSM7, LTA, LTB, LZTFL1, MACROH2A2, MAN1C1, MAN2A2, MAP3K5, MAP4K1, MAPRE2, MAST3, MBIP, MBP, MCM3, MDH1, METAP1, METRN, MFNG, MICAL2, MICOS13, MIF, MITD1, MKNK2, MLKL, MMP28, MNDA, MORF4L2, MOSPD2, MPV17, MRFAP1L1, MRPL20, MRPL22, MRPL24, MRPL33, MRPL45, MRPL46, MRPL48, MRPL51, MRPL9, MRPS11, MRPS21, MRPS26, MRPS27, MRPS30, MRPS31, MRPS35, MRPS9, MTREX, MTX1, MVP, MYD88, MYO1F, NAB1, NARS1, NAT9, NCF2, NCF4, NCOA4, NDE1, NDUFA13, NDUFA8, NDUFA9, NDUFAF2, NDUFAF4, NDUFB11, NDUFB2, NDUFB7, NDUFB8, NDUFC2, NDUFS3, NDUFS4, NDUFS5, NDUFS7, NDUFS8, NDUFV1, NECAP2, NHP2, NIT2, NLRP1, NMT1, NOB1, NOL11, NOL7, NOP16, NOPCHAP1, NOSIP, NR2C2AP, NSA2, NSMAF, NSMCE2, NUBPL, NUP133, NUP37, NUP88, OCIAD2, OGG1, OSBPL8, OXA1L, OXCT1, OXNAD1, PAAF1, PAFAH1B3, PAN3, PARK7, PARL, PARP1, PARP11, PDCD2, PDCD2L, PDHB, PDIA4, PELI1, PEPD, PEX11B, PFDN1, PFKFB3, PFKFB4, PGRMC2, PHB1, PHF20L1, PIGB, PIGC, PIGK, PIP4P2, PITPNM2, PLCB2, PLCG1, PLCG2, PLEKHB1, PLXDC2, PMVK, PNOC, PNPO, POGK, POLE3, POLR1E, POLR2G, POLRMT, POP5, PPA1, PPAN, PPAT, PPIH, PPIL1, PPP1R15A, PPP1R2, PPP2R1A, PPP3CC, PPP4R1, PPRC1, PREX1, PRIM1, PRKCB, PRKCQ, PRM2, PRORP, PRPS1, PRPS2, PRRC1, PSMA5, PSMB5, PSMB7, PSMC2, PSMD7, PSMG2, PTDSS1, PTGER3, PTPRCAP, PTPRO, PTTG1IP, PVRIG, PWP1, PYCARD, QDPR, RAB11FIP1, RAB2A, RALA, RAN, RAX2, RBM12, RBM14, RBM28, RBMX, RDH14, RECK, REM2, RFTN1, RGL2, RGS2, RHBDF2, RHOG, RHOQ, RING1, RIOK2, RIPK3, RIPOR2, RLIG1, RNF19B, RNF4, ROMO1, RPA2, RPAIN, RPF2, RPL10A, RPL13A, RPL14, RPL15, RPL17, RPL19, RPL22, RPL23, RPL23A, RPL26L1, RPL29, RPL30, RPL32, RPL34, RPL35, RPL4, RPL5, RPL6, RPL9, RPP21, RPP40, RPS13, RPS14, RPS24, RPS4X, RPS5, RPS7, RPUSD2, RRP15, RRS1, RSL1D1, RSL24D1, RSPH3, SAE1, SAP18, SAT1, SCOC, SDAD1, SDF2L1, SEC14L1, SEC61A1, SEH1L, SEL1L3, SEPHS1, SERBP1, SERGEF, SESN1, SET, SETD1A, SETMAR, SF3B5, SHPK, SIGIRR, SIN3B, SIRT4, SIVA1, SKAP2, SKIC8, SLAMF1, SLAMF6, SLC12A9, SLC16A10, SLC25A4, SLC2A3, SLC36A1, SMAGP, SMARCAL1, SMCHD1, SNAP47, SNRPB, SNRPC, SNRPF, SOD1, SOX8, SP100, SPAG9, SPCS1, SPIB, SPNS3, SPOPL, SRM, SRP14, SRP72, SRP9, SRPRB, SRXN1, SSBP1, SSR4, ST3GAL4, ST3GAL5, STX11, STXBP2, SUCLG2, SUPT16H, SUSD3, SYNCRIP, TACC3, TADA1, TAF6L, TAGAP, TASL, TBC1D14, TBCA, TCEAL8, TCF7, TCIRG1, TEX10, TFB2M, THNSL1, TIGD5, TIMM9, TLE2, TLR4, TLR6, TMED3, TMEM101, TMEM109, TMEM120A, TMEM126A, TMEM126B, TMEM134, TMEM140, TMEM154, TMEM156, TMEM177, TMEM18, TMEM204, TMEM208, TMEM41A, TMEM41B, TMEM42, TMEM43, TMIGD2, TMUB2, TMX2, TMX4, TNFRSF1B, TNIP1, TOM1, TOMM22, TOMM40, TOMM7, TRAPPC14, TRAPPC2L, TRAPPC5, TRAPPC6A, TRIB2, TRIM44, TRMT112, TRMT61B, TSEN15, TSEN2, TSHZ3, TSPAN3, TSPYL5, TTC27, TTC4, TUBB, TUFM, TUT1, TUT7, TYK2, TYSND1, UBAC2, UBE2N, UBR2, UFC1, UFSP2, UPF3B, UTP14A, VMA22, VSIR, WDR12, WDR13, WDR36, WDR54, WFS1, WIPI1, WSB1, XBP1, XRCC6, YIPF3, YPEL3, ZBED5, ZBTB17, ZBTB33, ZBTB4, ZFAND1, ZFAND3, ZFAND5, ZFP82, ZFYVE16, ZIK1, ZMIZ1, ZNF10, ZNF17, ZNF207, ZNF22, ZNF239, ZNF256, ZNF263, ZNF277, ZNF329, ZNF341, ZNF395, ZNF480, ZNF512, ZNF540, ZNF671, ZNF792, ZNF827, ZNHIT3, ZNHIT6, ZSCAN18, ZW10

Column: 12985_2021_1643_MOESM1_ESM.xlsx-ACs-Unnamed_5
Caption: The list of the identified genes in each module is mentioned in Additional file **1**  Additional file 1. List of the identified differential co-expressed modules in ACs, ATLL, and HAM/TSP
Genes (515): AACS, AARS1, ABCF1, ACTL6A, ADAM8, ADCY4, ADORA2A, AHSA1, AIP, AK5, AKIRIN2, AKR1B1, AKR7A2, ALDH18A1, ALKBH7, ANAPC10, ANAPC5, APEX1, APRT, ARAP3, ARHGAP19, ARHGAP21, ARIH1, ARL1, ARL2, ARL2BP, ARSA, ARSG, ATP1A1, ATP5F1C, ATP5MG, ATP5PB, ATP5PD, ATP5PO, AURKB, AXIN2, B2M, BAG3, BBS2, BCAT2, BCKDHA, BCL9L, BET1, BLZF1, BRIX1, C1QBP, CANT1, CAPZA2, CASC3, CCDC86, CCNC, CCND2, CCNH, CCNI, CCR7, CCT2, CCT3, CCT7, CCT8, CD22, CD24, CD244, CD247, CD248, CD27, CD3D, CD3E, CD40, CD48, CD69, CD79A, CD93, CDC23, CDK4, CDK6, CDK9, CHCHD4, CHMP1A, CHMP1B, CHMP4A, CHMP7, CKS1B, CLNS1A, CLPP, COG2, COIL, COMMD7, COPS4, COPZ1, COX4I1, COX6C, COX7C, CPPED1, CR2, CREB1, CSAD, CSNK1D, CTBP1, CTNNA1, CTNNBL1, CTSA, CTSZ, CUEDC2, CUL4A, CWF19L2, CXCR5, CYRIB, DAPP1, DARS1, DDX18, DDX47, DENND10, DET1, DGUOK, DIABLO, DKC1, DMAP1, DNAJA3, DNAJB6, DNAJB9, DNAJC8, DNAJC9, DPH5, DRG1, DUSP12, DYNC1I2, E2F5, EAF2, EBNA1BP2, ECHS1, EDF1, EEF1B2, EIF1, EIF2AK4, EIF3D, EIF3E, EIF3G, EIF3K, EIF3L, EIF3M, EIF4A2, EIF4B, EIF4EBP2, ELL, ELL2, ELL3, EMG1, ENOPH1, EPRS1, ESD, ETS2, EXOSC2, EXOSC3, EXOSC5, FASN, FBL, FBXL20, FBXO31, FCHO2, FERMT3, FH, FHIT, FLII, G3BP1, GCA, GCDH, GEMIN4, GEMIN6, GLO1, GLRX2, GNG7, GNPDA1, GORASP2, GOT1, GPN1, GPR18, GPS1, GPX7, GRPEL1, GRPEL2, GSK3B, HACL1, HACL2, HADH, HAUS2, HCST, HDAC1, HEATR1, HGS, HIBADH, HINT1, HK3, HLA-DOA, HMGN1, HNRNPA0, HSD17B10, HSD17B7, HSD17B8, HSP90AB1, HSP90B1, HSPA8, HSPE1, HSPH1, IARS2, ICAM3, ICOS, IDH3B, IK, IKBKG, ILF2, IMP3, IMPDH2, INTS10, IQGAP1, IRAK3, ITGAM, ITGB2, ITGB7, ITK, ITPR1, KARS1, KIF1B, KIF20B, KLHL20, KLHL3, KLRC1, LAGE3, LAMP2, LARS1, LAS1L, LAT2, LCMT1, LDHB, LEF1, LILRB1, LILRB3, LIMA1, LIPT1, LRG1, LRRFIP1, LSM4, LSM5, LSM7, LTA, LTB, LZTFL1, MACROH2A2, MAN1C1, MAN2A2, MAP3K5, MAP4K1, MAPRE2, MBIP, MCM3, MDH1, MICOS13, MIF, MLKL, MNDA, MORF4L2, MOSPD2, MPV17, MRFAP1L1, MRPL20, MRPL22, MRPL24, MRPL33, MRPL45, MRPL46, MRPL48, MRPL51, MRPL9, MRPS11, MRPS21, MRPS26, MRPS27, MRPS30, MRPS31, MRPS35, MRPS9, MTREX, MTX1, MYD88, MYO1F, NARS1, NCF2, NCF4, NDE1, NDUFA13, NDUFA8, NDUFA9, NDUFAF2, NDUFAF4, NDUFB11, NDUFB2, NDUFB7, NDUFB8, NDUFC2, NDUFS3, NDUFS4, NDUFS5, NDUFS7, NDUFS8, NDUFV1, NECAP2, NHP2, NIT2, NLRP1, NOB1, NOL11, NOL7, NOP16, NSA2, NSMCE2, NUBPL, NUP133, NUP37, NUP88, OGG1, OXA1L, OXCT1, PAAF1, PAN3, PARK7, PARP1, PDHB, PDIA4, PELI1, PEPD, PFDN1, PFKFB3, PFKFB4, PGRMC2, PHB1, PHF20L1, PLCB2, PLCG1, PLCG2, PNOC, POLE3, POLR1E, POLR2G, POLRMT, POP5, PPA1, PPAN, PPAT, PPIH, PPIL1, PPP1R15A, PPP1R2, PPP2R1A, PPP3CC, PPP4R1, PPRC1, PREX1, PRIM1, PRKCB, PRKCQ, PRORP, PRPS1, PRPS2, PSMA5, PSMB5, PSMB7, PSMC2, PSMD7, PSMG2, PTGER3, PWP1, PYCARD, QDPR, RAB2A, RALA, RAN, RBM14, RBM28, RBMX, RGL2, RHOG, RHOQ, RING1, RIOK2, RIPK3, RNF19B, RNF4, ROMO1, RPA2, RPAIN, RPF2, RPL10A, RPL13A, RPL14, RPL15, RPL17, RPL19, RPL22, RPL23, RPL23A, RPL26L1, RPL29, RPL30, RPL32, RPL34, RPL35, RPL4, RPL5, RPL6, RPL9, RPP21, RPP40, RPS13, RPS14, RPS24, RPS4X, RPS5, RPS7, RRP15, RRS1, RSL1D1, RSL24D1, RSPH3, SAE1, SAP18, SAT1, SCOC, SDAD1, SDF2L1, SEC61A1, SEH1L, SEPHS1, SERBP1, SET, SETD1A, SF3B5, SIGIRR, SIN3B, SIRT4, SIVA1, SKIC8, SLAMF1, SLAMF6, SLC25A4, SLC2A3, SMARCAL1, SNRPB, SNRPC, SNRPF, SOD1, SP100, SPAG9, SPCS1, SPOPL, SRM, SRP14, SRP72, SRP9, SRPRB, SRXN1, SSBP1, SSR4, SUPT16H, SYNCRIP, TACC3, TADA1, TAF6L, TAGAP, TBC1D14, TBCA, TCF7, TEX10, TFB2M, THNSL1, TIMM9, TLE2, TLR4, TLR6, TMED3, TMEM126A, TMEM126B, TMEM177, TMEM43, TNFRSF1B, TNIP1, TOM1, TOMM22, TOMM40, TOMM7, TRAPPC14, TRAPPC2L, TRAPPC5, TRAPPC6A, TRIB2, TRMT112, TTC27, TTC4, TUBB, TUFM, TUT1, TUT7, TYSND1, UBAC2, UBE2N, UBR2, UPF3B, UTP14A, VMA22, WDR12, WDR36, WFS1, WSB1, XBP1, XRCC6, ZFYVE16, ZW10

Column: 12985_2021_1643_MOESM1_ESM.xlsx-ATLL-Unnamed_0
Caption: The list of the identified genes in each module is mentioned in Additional file **1**  Additional file 1. List of the identified differential co-expressed modules in ACs, ATLL, and HAM/TSP
Genes (712): AANAT, ABCA9, ABHD14A, ABHD3, ABO, ACAN, ACBD7, ACOT13, ACOT9, ACSM5, ACTA2, ACTB, ACTG1, ACTN4, ADAM33, ADAMTS19, ADAP1, ADCK2, AGBL1, AGXT, AIFM1, AIP, AKNAD1, ALDH3A1, ALDOA, ALG8, AMN, AMOTL1, ANKRD12, ANKRD33, ANKS1A, AP1G1, AP3M2, APBB1IP, APEH, APRT, ARAP3, ARFGEF2, ARFIP1, ARHGAP27, ARID5A, ARPC5L, ARSA, ARSG, ARTN, AS3MT, ASB16, ASTL, ATAD3C, ATG2A, ATIC, ATP5F1A, ATP5MF, ATRNL1, ATXN1, BAG3, BCAM, BCAT2, BCKDHB, BCL7B, BHLHA15, BHLHE23, BIN1, BMP10, BRAP, BTBD9, BUD23, C10orf53, C11orf42, C16orf89, C19orf44, C1QBP, C1RL, C1orf50, C1orf52, C20orf141, C2CD4A, CACNA1E, CACNA2D1, CADM3, CALR, CBR4, CCDC12, CCDC47, CCDC86, CCDC93, CCL16, CCL24, CCNC, CCR3, CD27, CD3E, CDC42EP1, CDC42EP5, CDCA7, CDK5R2, CDKN2AIP, CEBPA, CFAP107, CFAP298, CHCHD10, CHD1, CHGA, CHMP7, CHN2, CHRNA4, CHST13, CHST7, CIMAP1D, CLCN1, CLDN19, CLDN3, CLIC1, CLPP, CLPS, CNOT6L, CNTN6, COG4, COL16A1, COL27A1, COMP, COPS6, CORO7, COX15, CREB3L1, CREB3L4, CREM, CRHR1, CRHR2, CRY1, CRY2, CRYAA, CRYBA2, CSE1L, CST7, CSTPP1, CTNNBL1, CTRB2, CTXN1, CYBC1, CYP4F2, CYRIB, DARS1, DCTD, DDOST, DDRGK1, DDX10, DDX20, DGUOK, DHFR, DHH, DHODH, DHTKD1, DHX8, DMAP1, DMWD, DNAAF10, DNAJC9, DNASE1, DPY19L1, DRG2, DTNA, DTYMK, DUSP15, DUSP19, DYNLL2, EBNA1BP2, EEF1B2, EEIG1, EFHD2, EI24, EIF3D, EIF3E, EIF3F, EIF3I, EIF3M, EIPR1, ELF4, EMILIN1, EMILIN3, EMX1, EN2, ENOX2, EPHX3, ERF, ESRP2, EVL, EVPL, EVX1, EXOC3L2, EYA1, EZR, FAM111A, FAM117B, FAM131C, FAM181A, FAM3C, FAM47C, FBLN1, FBXO21, FEN1, FGF1, FGF3, FGL2, FHL2, FIG4, FKBP3, FLII, FLNB, FN3KRP, FOLR1, FOXB1, FOXC2, FOXE1, FOXE3, FOXH1, FOXK2, FOXS1, FRMD1, FRMD8, FTHL17, FZD9, FZR1, GABPB2, GALK1, GALR3, GATD1, GCG, GDF3, GFRA4, GHSR, GIPR, GJC2, GJD3, GLRA2, GLTPD2, GMEB2, GNAI2, GNRH2, GPC1, GPC3, GPN1, GPR12, GPR150, GPR153, GPR156, GPR78, GPX5, GRIK5, GRIN1, GRIN2A, GRIN2D, GRIN3A, GRPEL2, GSPT2, GTF2H1, GTPBP1, GYS1, H1-7, HAGHL, HCN2, HCN4, HCRT, HDHD2, HEXD, HGFAC, HIF3A, HIRIP3, HLA-DOA, HMGA2, HMX2, HNRNPD, HNRNPR, HPGD, HRH2, HSD17B1, HSD17B10, HSP90AB1, HSPA1A, HSPA9, HYAL4, IFFO1, IFITM5, IGSF10, IKZF2, IL1RAPL1, IL27RA, IL7, IMP4, INSYN1, IQGAP1, IRX4, ISOC2, ITGA10, ITGAM, ITPA, ITPK1, IVNS1ABP, JOSD1, KBTBD7, KCNC3, KCND3, KCTD5, KISS1R, KLK14, KLRG2, KRT10, KRT15, KRT26, KRT3, KRT81, KRT85, KRTAP10-10, KRTAP12-2, KRTAP4-7, KRTAP4-8, KRTCAP2, LAS1L, LCE1A, LCE1D, LCE3E, LCE5A, LCMT1, LCN6, LDHAL6A, LECT2, LEF1, LGI3, LHB, LHX3, LMF1, LMO4, LMTK2, LPAR5, LRP3, LRRC27, LRRN2, LSM2, LSM4, LTB4R2, M6PR, MAB21L4, MACO1, MAFA, MAGEB18, MAGED4B, MAMSTR, MAN1A1, MAP3K2, MAP3K20, MAPK1, MAPK8, MAPKAPK2, MAST3, MBIP, MED26, METAP2, MEX3D, MFAP5, MGST2, MIF, MKS1, MLPH, MMACHC, MMP17, MMP28, MOG, MOGAT3, MORF4L2, MOS, MRPL34, MRPL52, MRPL9, MRPS16, MRPS2, MRPS24, MRPS27, MRPS30, MRPS9, MRTO4, MTCH1, MTHFD1, MTMR6, MVP, MYCBP, MYH14, MYOD1, MYOF, MYPOP, NAB1, NARS2, NASP, NCAPD2, NCF4, NDOR1, NDST2, NDUFA10, NDUFB8, NDUFS7, NDUFS8, NDUFV1, NECAP2, NEGR1, NETO2, NEUROG1, NEUROG3, NIPAL3, NKAPL, NKX1-2, NMT1, NOL11, NOL7, NOP14, NPFF, NPL, NPY2R, NR1H3, NR2C2AP, NR3C1, NSA2, NSDHL, NTHL1, NUDC, NUDT22, NUDT5, NUDT6, NUP98, OAZ1, OCIAD2, ODF1, OPN1MW, OR11A1, OR2W1, OR4D2, OR5H1, OR5V1, OSBPL8, OTOP1, OXER1, P2RX3, PAFAH1B3, PAK4, PALM, PARP10, PATL1, PCDH19, PCDHGA7, PCSK5, PDLIM4, PDSS2, PEBP4, PEG3, PELP1, PER2, PEX7, PFDN6, PHF1, PHF20, PHF20L1, PHOX2A, PHTF1, PIGF, PIGO, PIP4K2B, PIP4P1, PIWIL1, PLAC8, PLEKHJ1, PLEKHM2, PMAIP1, PMVK, PNLIPRP1, PODXL2, POLA1, POLD1, POLD4, POLM, POLR2I, POM121L12, PPIL4, PPP1CB, PPP1R16B, PPP2R1A, PPP3CB, PRB3, PRB4, PREX2, PRKAG3, PRKCQ, PRLH, PRMT7, PROP1, PRPF19, PRPSAP1, PRSS8, PSD4, PSMB10, PSMB5, PSMB9, PSMC3, PSMD5, PTDSS1, PTH2, PTMS, PTPRCAP, PVRIG, RAB21, RAC2, RAD50, RANBP2, RASSF6, RBCK1, RBM28, RBMX, RCHY1, REEP2, RET, REXO4, RFLNA, RGS14, RGS4, RHBDD2, RING1, RLN2, RNASEH2C, RNF151, RNF167, RNF220, RNF26, RNF38, RNMT, RPAIN, RPF2, RPL14, RPL23, RPL5, RPL7, RPL9, RPS4X, RPS6KA1, RPS6KB1, RPS7, RPUSD2, RRH, RSL24D1, RTBDN, RTN4RL2, RUNX3, S100A4, SALL3, SAMD8, SAMD9L, SAP30, SAR1A, SCRT2, SDCCAG8, SDF2L1, SDHA, SEC22C, SEC24B, SEC61A1, SEL1L3, SEPHS1, SERAC1, SERGEF, SETBP1, SF3A2, SF3A3, SHISA6, SHPK, SHROOM4, SIGIRR, SIRT5, SIX5, SLAMF6, SLAMF9, SLC16A12, SLC25A11, SLC25A15, SLC25A31, SLC2A8, SLC34A3, SLC43A1, SLC5A2, SLC6A17, SLC6A2, SLC75A1, SMARCAL1, SMARCB1, SMR3A, SMUG1, SNAP47, SNAP91, SNCB, SNORC, SNRNP200, SNRNP40, SNRPA, SP7, SPATA2L, SPINK7, SPMIP5, SPOCK2, SPRR2E, SPRR3, SRM, SRP68, SSTR3, ST8SIA2, STAM, STAU1, STRAP, STYXL1, SULT1C4, SYNGR4, SYNJ1, SYT11, SYTL3, TAAR2, TAAR5, TACR2, TADA1, TAOK2, TARS2, TBC1D10B, TBKBP1, TBXAS1, TBXT, TCAP, TEAD3, TECR, TGFA, THY1, TIGD5, TIMM9, TM7SF3, TMEM109, TMEM114, TMEM120A, TMEM134, TMEM145, TMEM151A, TMEM164, TMEM175, TMEM203, TMEM218, TMEM229B, TMEM39A, TMEM41A, TMEM79, TMT1A, TNFRSF4, TOMM40, TPSG1, TRAF5, TRAPPC14, TRIB1, TRIM14, TRIM3, TRIM34, TRIO, TRPC6, TRPT1, TSPAN10, TSR2, TTC27, TTL, TUT7, UBE2L6, UBE2N, UNC80, UQCRFS1, URM1, USP12, USP22, UST, UTF1, VAX2, VMA22, VPS36, VWA1, VWA5B1, VWA5B2, WDR54, WDTC1, WNT3A, WTAP, XAGE5, XCR1, XRCC3, YWHAH, ZBTB9, ZC3HC1, ZDHHC16, ZDHHC8, ZFP3, ZFYVE16, ZFYVE19, ZNF205, ZNF3, ZNF335, ZNF365, ZNF445, ZNF605, ZNF687, ZNF692, ZNF713, ZNF784, ZNF80, ZNF843, ZNHIT3, ZSCAN10
